Paper: PMC11589705
Source: Rummagene, which extracts columns of genes from supplementary tables. Genes are given as human symbols even where the study used another organism, and not in the table's order.

Column: 41598_2024_80068_MOESM1_ESM.xlsx-table_S1-gene_at_start
Genes (18): SLC4A10 TFAM CPA2 NEK4 C10orf53 BAG5 MYT1L COL4A3 RBM5 QTMAN PID1 CELF2 ZEB2 ARHGAP22 CHAT C10orf71 PCDH15 RBM6
